Gene lists read by software from the paper's tables and supplementary files (Rummagene). Names were converted to human gene symbols, whatever the organism studied; row order is not kept.

Genes (10): IL1A, SPP1, P2RX7, IL17A, IL6, TNFRSF11A, CASP1, IL1RN, IRAK1, VDR
Column: JFMPC-9-3872.nxml--Gene_code
Caption: to a cascade of events in compression and tension region leading tooth movement. Figure **1**  Genes involved in external apical root resorptionIL-1AIL-1BIL-1RNIRAK1TNFRSF11ATNFRSF11B (OPG)OPNIL-6IL-17AP2RX7CASP1TNFαVDR

Paper: PMC7586589
